Source: Rummagene, which extracts columns of genes from supplementary tables. Genes are given as human symbols even where the study used another organism, and not in the table's order.

Genes (768): SCARF1, ACVR1B, SMAD2, CLEC7A, CDKN1A, S100A9, NMUR1, CMKLR1, ANGPT2, AGT, TYK2, GABBR1, POLA1, ITGAM, SIRT1, LTA, SMAD7, PPARG, ICOS, GCH1, GPC3, CD55, CLDN2, NFKB2, ADORA2B, THPO, CXCL12, SGMS2, MYD88, NOTCH1, FFAR4, ANO5, TNNT2, MAPK14, CCR2, ABCB1, TPMT, NCF1, EREG, MYO9B, PTGS1, IRAK4, LMNA, BRAF, KIT, CSF1R, VTN, DUSP1, MYC, IL7R, SLC28A2, CD59, PLAUR, ADAM17, IL21, DMBT1, FCGR2A, ICAM1, ARPC1B, SPINK5, IL10RA, CSF3, CD70, CCL17, FN1, MEP1A, AKT1, SPP1, IL23R, PIK3R5, ITGB8, FPR1, TNFSF15, AIF1L, AGTR1, IFNB1, CAPN5, PROK2, LTA4H, CD160, IL10, TLR9, ADM, FAS, PLA2G7, PTGER2, SLC11A1, PI4KA, SLC1A2, MTOR, APP, NR1H4, IL12RB1, S100A8, TLR3, PTEN, FGF7, PDCD1, C4A, IRF7, REL, KCNMB2, RHOG, IFNGR2, IGF1, SYK, ICAM4, IL1RAPL2, CD27, ADRB2, PLCG1, EPO, GNA15, AXL, ALOX12, DNASE1, TLR7, HLA-A, APOE, KNG1, CCL4, F13A1, CHST8, GDF15, CARD11, RTP4, MIF, LRBA, IL12B, TOM1, LOX, AIP, RORA, SOD1, HLA-G, LIF, XDH, PMP22, APOA1, CTNNB1, ACE, CD247, IL4R, MAPK3, ELF4, IL16, CCL19, TLR2, P2RY2, FOXP3, PDE4B, ALK, RAB27A, MME, MAPK1, SEMA4D, SLAMF1, IFNAR1, PIK3CG, IL5RA, GSTM1, CXCL10, RAG1, GATA3, ZFP36, HCK, IL1B, PLA2G10, SOCS3, IL20, MMP2, TNFRSF9, LEP, C3AR1, LY96, IL36G, MBTPS2, IL1A, IFNA4, HGF, LGALS1, SMAD3, MB, ERAP1, ATRIP, BDKRB1, IL24, CCR5, SLC9A3, HLA-DQA1, TLR6, TF, TACR3, CD86, TTN, PIK3C2A, HPGD, CARD14, IL17RA, PRKCQ, CX3CL1, IL36B, CASP1, CXCR6, APC, FCGR3A, CAT, LPAR1, RAG2, CD244, GFI1, PLA2G6, AQP9, INHBA, GPR35, ICOSLG, NR3C1, HPN, ACE2, CDH23, ABCC1, RETN, ECM1, ITGB3, FGF1, MMP13, HP, MTHFR, IL2, RELA, TREM1, TGFB1, CD19, NF1, BEST1, PON1, CLEC5A, DOCK8, LY9, IL18BP, LCP2, FPR2, APOB, COL3A1, CYLD, IFIH1, IRAK2, IL6ST, ITGA4, GGT1, TNFRSF1A, AMBP, AIF1, BMP6, BTG2, HSPA1L, NLRP3, MMP3, CD40LG, IL4, FOS, NTRK1, CAMP, TNFSF10, IKBKG, IL33, PRTN3, PTGDR2, GP1BA, KRT14, P2RX4, PDGFRA, ABI1, IPO8, CPT2, COPA, EDN1, CCL13, TNFSF11, CD14, PF4, IL27, CD44, SELL, MEFV, BCL2, NFKBIA, NLRP12, NCKAP1L, LGALS3, AR, TNFRSF4, BRCA2, GPR132, NOS3, IL18R1, MALT1, TEK, UBAC2, BRCA1, HSD11B1, AGR2, SERPINA1, TBX21, AQP4, IL15RA, SERPINE1, CP, CALR, ITPA, GHRL, TPR, OLR1, TRIM21, TGFBR2, FASLG, GNE, IRAK3, ANXA5, NOS2, NR1H3, ALB, STAT5B, OPRK1, SRI, PROC, KLF6, OSM, CTSB, EPX, AREG, RNF213, LTB, IDO1, TRAF6, IFNG, HSP90AA1, SLC37A4, EMP3, NPFFR2, NPSR1, IL19, TLR1, REG4, CHGA, LCK, TNFSF13B, GFAP, TLR5, FFAR2, CD163, PECAM1, IL1RN, MASP2, PDPN, WAS, TLR8, IL6, MMP1, GSDMD, NCF4, CCR8, ACTC1, TRAF3IP2, CSF3R, RGS1, IL13, CCRL2, OSMR, PTGES, CCR3, MYLK, SERPINA3, ITCH, GPR183, CD80, CNR1, KCNJ2, CHST2, MVK, NFAT5, IL36R, PLCG2, ATP2C1, CXCR4, S100B, HAVCR2, IL10RB, THBD, JAK2, ADIPOQ, PTGER4, NR1H2, MXD1, MMP9, IL36A, NMI, PGR, IL12A, MAF, ZC3H12A, CD48, CYBA, IKBKB, SMAD4, SFTPC, NLRP2, CCL24, ERBB2, CSF2, TSLP, IFNGR1, ITGA5, IFI44, DSP, IL12RB2, ANXA1, TNF, SAMHD1, MUC5AC, KRT5, VIP, EGF, CXCL6, NFATC1, MMP7, F2R, CST3, DMD, ABCD1, BGLAP, TGFBR1, LDLR, CARD9, PTGIR, STAB1, SLPI, CNR2, IL21R, TTR, CALCRL, POMC, STAT1, CD84, TNFRSF11A, TNFRSF1B, TGFB3, ACVR2A, CXCR2, CBS, NAT2, IL22, TRAF3, DCLRE1B, CD8A, PTGS2, ODC1, CD82, PCDH7, RGS16, RARRES2, GUSB, IL11, TIMP1, CDK4, DYSF, BDNF, PPARD, MICB, SOCS1, ITGAL, KEAP1, MPO, IL22RA2, RAF1, C5AR1, WIPF1, SERPINB1, NLRP10, CYP2C9, TACR1, EBI3, IL1R1, GATA6, F3, EGFR, MYH7, IL2RB, TPM3, TP63, PTPN2, SNCA, CD68, STAT3, VCAM1, SELE, CIITA, CCL22, MAPT, MAPKAPK2, MMP8, XIAP, GSTP1, NPY, ADA, AP3B1, IRGM, TXN, CXCR3, PIK3CA, CASP8, LYN, CCL20, VDR, SLC26A3, CRP, CREB1, AIM2, PLA2G4A, KCNA3, TRPV1, IRF5, ABCA1, C3, IL7, CD40, PSEN1, TNFAIP6, CCL1, LBP, INS, NAMPT, MBL2, CTSG, MST1, ALOX5, CD28, SLC7A2, CHUK, WDR1, CRH, APOH, CXCL2, TAPBP, GNAS, IL36RN, STXBP2, CCR7, MLH1, NCF2, COX5A, PTPRE, GNAI3, NGF, CX3CR1, TIMP2, LTV1, RNF144B, SRC, IL23A, PTPRC, CR2, IL1R2, ATP2A2, AIRE, PRKACA, JAK3, NOD1, SCN1B, LAMP3, CD6, PTX3, SCGB1A1, TSC22D3, PYCARD, DPEP1, UBA1, MAPK8, CD79A, CSF1, SLC31A2, DCBLD2, HSPD1, LTF, NOX1, KITLG, CYBB, SLC22A4, TNFRSF8, PROCR, ADRM1, MMP14, TFF3, AHR, LACC1, APLNR, CCL21, CYSLTR1, CASP3, TP53, PTPN22, RIPK1, CLTC, SELP, TFRC, PIK3CD, ITGB2, IL18RAP, BACH2, NDP, CCND1, TJP1, IGSF6, AMACR, COL1A1, DLG5, CCR4, IFNAR2, CCL11, C5, ROS1, HMGCR, ATP2B1, TAC1, RAC1, CD274, TNNI3, RHOA, MARCO, HRH1, PRKCD, HMOX1, CD36, EGR1, DUOX2, LY6E, ALOX15, TNIP1, LTB4R, IL15, LBR, BPI, MBP, CDKN2A, GLUL, HBEGF, CD69, ALOX5AP, NR1D1, CHI3L1, COL2A1, IRAK1, PTAFR, LCN2, CYSLTR2, IL2RA, MDM2, CTLA4, TNFRSF11B, TNFAIP3, TGFB2, CD34, FCGR1A, SLC4A4, CXCL3, JAK1, STAT4, NFKB1, PSTPIP1, SPHK1, BTNL2, ELANE, NFE2L2, LTC4S, HAS2, TTC7A, ESR1, CCL25, NLRP1, IRF1, PRF1, FCGR2B, F2RL1, IL2RG, IL6R, STAT6, TGM5, TLR4, IKZF1, SST, BTK, MSR1, ATM, CAPN3, SBNO2, SLC7A1, TPBG, AGER, PDE4A, F2, TRIM69, IRF3, IL17F, ZAP70, IL18, HLA-DQB1, SLC31A1, MPZ, TREM2, F5, SAA1, CXCR1, NT5E, JUN, THBS1, MUC2, SERPINC1, RORC, IAH1, P2RX7, GUCY2C, CCL2, NR1I2, KIF1B, HIF1A, CEBPB, VEGFA, SLC11A2, CCL5, CDH1, MET, GPT, PSMB8, DNASE1L3, IFI44L, ACKR2, TIRAP, DPP4, CFTR, B2M, EPCAM, RIPK2, LPL, BIRC3, FZD5, RASGRP1, FGF2, LPIN2, IL5, CCR6, EIF2AK2, NLRP6, VWF, CCR1, HSPA4, ATG16L1, PPARA, NFKBIL1, SFTPD, ADAM10, REG3A, TREX1, CD4, SLC22A5, NLRC4, FNDC4, IL17A, IL9
Column: 41598_2024_83428_MOESM15_ESM.xlsx-Sheet2-IRGs

Genes (90): WDR5, DNMT3A, ASXL1, TWIST2, MAFK, NIPBL, INO80, ASCL2, ETS2, ASCL1, NR4A1, ELF1, NCOA3, USF1, PHIP, TCF12, TBX5, BATF3, ESR2, PAX3, BATF, POLR2A, HDAC2, MEN1, PPARG, KLF4, CHD4, NR5A2, FOXK1, BHLHE40, TAF2, IRF9, TFAP2A, RELA, MXI1, TBX21, WIZ, TBP, NFATC1, ETV5, SRF, NR1D1, EZH2, JUND, RUNX3, SMARCA4, KMT2A, LHX2, TBXT, PGR, BACH2, CREB1, DLX5, SOX2, PRDM9, TFAP2C, NEUROD1, TET2, CDK6, ETS1, PRDM16, BCL11B, ESRRA, TCF3, BRD9, TAF12, MEF2C, JARID2, FOSL2, FOXA2, BACH1, TAF15, TRIM28, NR3C1, ERF, SPI1, ZFPM1, PAX5, TEAD1, SP1, AEBP2, STAT2, YY1, EP300, FOS, CDX2, SF1, KDM4C, CREB3L2, TOX2
Column: 41598_2024_83428_MOESM20_ESM.xlsx-Sheet1-node2

Paper: PMC11751394
